Gene lists read by software from the paper's tables and supplementary files (Rummagene). Names were converted to human gene symbols, whatever the organism studied; row order is not kept.

Genes (9): CA5A CA7 CA3 CA2 CA4 CA12 CA9 CA5B CA13
Column: baad040.pdf-6-Isozyme; baad040.nxml--Isozyme
Caption: we searched for compounds with the highest observed affinity (Kd,obs) for each CA isozyme (**Table 1**)  List of compounds that exhibited the highest observed affinity for each CA isozyme as determined by TSA, selected from the entire list of compounds in the PLBDCAICAIICAIIICAIVCAVACAVBCAVICAVIICAIXCAXIICAXIIICAXIV

Paper: PMC10250011
